Paper: PMC12783723 (part 2 of 3)
Gene lists read by software from the paper's tables and supplementary files (Rummagene). Names were converted to human gene symbols, whatever the organism studied; row order is not kept.

Column: 41598_2025_31651_MOESM1_ESM.xlsx-SM_5_Table_1-Unnamed_5
Genes (733): SOX21, FAS, SEC22C, UBE3B, ATAD1, SLC6A3, SLC27A5, KLF3, ELANE, GRIN1, FHL3, ANO9, NPPB, COTL1, TMOD4, TMEM63A, TMEM176B, EEF1A1, NOP56, MIB2, ASZ1, UNC13A, MYO16, GALNT13, ACTA2, CNOT1, HES5, ZSWIM4, DGCR6, TXNDC11, TMEM263, PCDHA1, LPO, EIF5A, IGFN1, LRFN3, POU6F1, FBXO33, SCYL1, CYP1A1, HTR3E, CLCN6, CUL5, CDHR1, TAS2R14, PLIN3, L3MBTL2, KALRN, CNKSR1, ELOVL3, CDC25B, ARHGDIB, DIO3, SLX4, SAMD11, ALOX12B, PTGR3, SLC16A3, RAP1GAP, LTB, CADM3, EFR3B, PIK3R5, RPN2, EPHX1, ACSS1, GLYATL3, IGF2BP1, HAVCR1, MAPT, CLCN4, ADARB2, SFRP1, TAS2R38, FARP1, NR4A2, FARSB, INCENP, FAM76A, XRRA1, ANKRD31, SLC12A7, MYH4, FCSK, LCP1, ANGPTL2, FHL1, KCNQ3, HLA-DRB5, CMSS1, MEAK7, G6PC3, ACTL9, TMSB10, SORCS3, PRKAR1B, TNKS, TNFRSF1B, FCGBP, KCNMA1, AFAP1, DIPK2B, ELMOD3, SLCO4C1, ARHGAP45, ME3, CDCA4, NAA16, SLCO4A1, GP1BB, PEPD, RESF1, AP4M1, ZNF7, PCDHA2, TFEC, ERBB4, RIBC2, FRS3, APBB2, PAX2, GZF1, RBM12B, RAD9A, TMEM132C, MAD1L1, MXI1, DPP9, MCM7, SLC6A19, CSF3, MCF2L, BID, POU2F2, VARS2, NIP7, SSBP3, RERE, LRRC8A, IGF2BP2, PGS1, PLEKHG6, WNT2B, BAHCC1, CHADL, ARSG, SLC35E4, WFS1, FOXG1, MED1, HCRT, SPCS2, BIVM, E2F1, SLC38A3, ACSL1, PRKCZ, ZNF709, IGF2R, SLC26A6, ANO7, BLM, PARPBP, RSAD1, DHRS3, INTS11, TERT, ING5, CELF2, TCF19, GCLC, BRSK2, DLG5, ACIN1, PDXDC1, INTU, PIGH, HNRNPAB, C1orf159, TRPV4, FAIM2, PTPMT1, COL4A1, TMEM258, TLE2, SMCP, IP6K2, TBC1D17, FBLL1, SPI1, ARHGEF2, GALNT9, POLR1H, AKT1S1, IGF2BP3, KCNMB4, OR52J3, EBF3, CBLN1, SNRPF, B4GALNT2, RBM20, THOC1, PLXNB2, KRT32, PCDHA4, DLGAP5, CLDN25, KCNE1, PTEN, BTBD2, ARMH1, CCDC85C, MBTPS2, SLC22A23, SORCS2, CREM, SFRP2, WT1, FSD1, NKX2-2, KRT72, COX5A, ARAP3, RARA, LRPAP1, DCUN1D3, SURF2, MAFG, MCPH1, CCL25, GPR19, ABHD17A, PI16, PAOX, KIFC1, SLC34A1, WDR46, ZBTB7B, BBOX1, WFDC1, NMU, LGALS14, KHDRBS2, RAPGEF4, CPLANE1, ANXA4, ZNF215, SND1, PRMT1, PDE3A, BRF1, MAGI2, ST6GALNAC2, CRYBG2, HIC1, HSD17B4, ZNF571, PBRM1, RNH1, CIMIP2C, BAIAP2L2, SH3BGRL2, TRANK1, PML, C8orf58, IRAK1BP1, GAS2L1, DAZAP1, RFX5, SLC16A6, FAM91A1, HK2, PAK2, FXYD6, KCNK12, RAB10, SLC27A6, CHRNE, FOXO1, WDR81, PLEKHG7, KLLN, HIPK1, UFL1, RNF13, MIA2, COG8, PRSS50, MCC, DIPK2A, RBM11, KIF25, SPSB1, CCDC163, PIK3R6, SRSF2, KLK7, NUP50, SPP2, NPM1, GLB1L2, PFDN6, LRRC4C, PDE1B, TRIM36, KNDC1, SLC45A4, CTNNAL1, RFWD3, C14orf119, TLR9, ATP11A, DDX10, CHST13, NRF1, CASKIN2, TNXB, BTG1, POGLUT2, TEKT2, PRH1, MEGF11, UAP1L1, ADIRF, CARNS1, SLC6A5, KCNK18, HACE1, ABLIM3, BUB3, ACOT7, KRTAP5-7, SOCS7, CDH8, CASKIN1, ZNF540, RAB35, SYCE1, PDGFRA, KCNN1, HMX3, PALLD, RNF113A, MFAP1, PLEKHA7, CFAP92, BMP8A, NDUFA6, ATG13, PRRT3, INAFM1, RRP1, FEZ1, VWCE, TMEM45A, TBCD, DNAH5, TRAM2, DOCK6, TMEM176A, DENND3, MSANTD2, CRHR1, CAPN1, CORO1B, SV2C, FREY1, MMACHC, SYT8, NFRKB, KCTD1, LRRC15, MYO1D, SPATA4, PRDM16, NBR1, WNK2, CACNA2D1, CADM1, MAP7D1, DMAP1, G3BP2, FAAP20, ZKSCAN5, FLVCR1, TRAPPC9, BBS1, PLAAT2, MAPK4, ITGAE, CIMAP2, CCDC81, THADA, USB1, ACAT2, KCNIP1, NACC2, GATA4, ITGA11, MDGA2, C20orf96, TNS1, CAMTA1, RUFY2, ARHGEF10, GPALPP1, NETO2, BOD1, ACER1, ESR2, SNAP47, YWHAG, ZNF148, BAIAP3, RGS7, SLC35F5, TEFM, COL5A1, SLC25A22, FOXC2, COQ8A, ALDH1A3, ZNF16, KCNQ1, DENND2D, GRXCR2, BCL11B, MCCD1, MTHFR, CHLSN, NCKAP5, NELFA, C3, GPR12, ERICH1, TRIO, ARL15, LRRC47, KCNG2, JMJD4, PRR5-ARHGAP8, SEMA6B, IFT140, CHST8, HPCAL4, KCNT1, GSG1L, SNAI3, FRYL, CYB561, FANCI, FLNB, MAB21L4, RNF8, MRPL48, RND3, C11orf42, SULF2, TBC1D14, LBX2, NKX2-3, TACSTD2, SLC2A1, ALLC, NKPD1, EVA1C, XKR4, CTBP1, DRC4, GPANK1, RAMP1, KIRREL1, TMC5, GABRD, PSMA5, HS3ST6, KCNG4, ADPRH, APBB1, CHTOP, CDH7, ACADL, HOXB1, RIPK2, TBC1D2B, ARMCX3, ATG7, TM2D1, PTGIR, SDK1, USP51, PARK7, HLA-E, PPP1R18, JAKMIP3, DENND2C, RHEB, SPRR4, CALM2, PCDHA3, TMEM115, CLIC5, SLC43A1, FEN1, TSPYL5, NPAS3, CCDC136, SLC12A5, PPFIBP2, DNM2, VWA5A, MKLN1, MUC21, SMIM12, PAIP2B, SGIP1, MICALL2, SP3, SEPTIN12, SP8, ZBTB17, FILIP1L, HNRNPR, ANKEF1, DGKI, MLLT3, KLHL13, NDUFA1, NDUFAF1, VAV2, SNW1, SEPTIN5, IRX1, ARSB, CFAP43, NSMCE2, DLX1, NPHP1, USP7, RHOXF1, C10orf90, ICA1L, SRSF12, SPINK1, CCHCR1, CCDC12, EHMT2, PACRGL, SIK2, NPTN, MAGEA10, TTLL12, KCTD10, PACS2, RORA, SNED1, CLDND1, DYNLT3, RUNX1, DDX47, PRR4, OCA2, ANKRD26, DIP2C, ADGRD1, PRPF3, SUN1, PARD3, SLC8A3, VDAC3, ASPRV1, FGF10, IL2RB, S100A13, AIF1, CXCR5, ZFAT, SLC29A2, METTL13, GALNT1, CNNM2, IFNLR1, SP6, DIP2B, ABHD10, NCOR2, RAB7A, TBCA, FAM131B, ARGLU1, CMTM6, MTMR10, ZNF577, BCL2L14, IPO13, SEPHS2, ZDHHC14, KMT5C, EXOSC9, VPS52, KRT36, FAM171B, NXPH1, ZNF134, PRDM6, DCLRE1C, TRIB2, PITPNC1, CHURC1, RNASE6, GET4, HLA-DQA2, CUX1, ZNF529, TBK1, HDAC2, RIMS1, KCNH6, MAPK9, UBE2I, PTPRN2, ASB18, MFSD11, CAVIN1, SYT5, PEG10, ATP6V1C2, WSCD2, TOM1L2, ZC3H15, NUFIP1, PPP1R16A, WDFY3, CERS6, ATP6V1B1, ATAD3C, CHD4, COXFA4L2, ARL5C, KLHDC4, TMEM53, RPH3AL, EVI5, C17orf107, CDH2, SMC1B, TSLIG3C, PXDN, TRAF6, PRICKLE4, TSPAN12, SIPA1L3, ALKBH6, RPL10L, FMN1, MRPL39, TRPV2, PRKCA, FAM217B, IFT20, OPCML, NIPSNAP3B, RNF168, SGCE, ANKRD54, ZNF319, MAGI1, MROH8, PLEC, HOXC9, NFIC, ATP4B, HGS, WWOX, MCOLN3, RAB32, ARHGEF10L, PABPC5, TMEM278, DAXX, TRIM40, NOL10, STOM, DDR2, DDR1, ATP11C, GALNT17, GRK5, NCALD, TNFAIP1, GNL3, THSD4, PRSS48, CEP72, GALNT10, ATP2B2, NOLC1, PTRH2, IFI27L1, SEC24C, TXNRD2, GFI1, DSC3, PSMG3, TEX9, IGSF21, HIVEP3, SPPL2B, SFSWAP, CLCN5, CHN2, ANK1, CLIP3, MITF, WDR97, TMEM196, SLC41A1, YJU2B, ANO10, TESMIN, ANO8, EOLA2, CNIH2, KIF21B, MZF1, SMARCD1, TMEM147, RTN1, RALGPS1, ZNF710, ADPRHL1, CEP57L1

Column: 41598_2025_31651_MOESM1_ESM.xlsx-SM_5_Table_1-Unnamed_6
Genes (717): SORBS3, SMARCA2, FBLN2, UGT1A10, NMRK2, PPM1K, MAD1L1, ZBTB7A, ICAM1, NADSYN1, RAPGEF2, CCR6, ACSS1, SENP8, CORO2B, CCKAR, ALDH18A1, ZNF704, TRIAP1, ZBTB22, IMPDH1, PCDHA10, BCCIP, UBE2D3, SPATA2, TRABD2A, WDR97, CHST2, TAOK1, TOX, RICTOR, C11orf21, ABHD17A, STK38, GAR1, SIPA1L3, HOXA11, RPS8, ST6GAL1, RASA3, B4GALNT4, SLC52A2, SLC5A5, SERINC2, SENP1, ZBTB7B, COX11, LCP1, TOMM7, ZZEF1, SGCE, BCAP29, BANF1, STXBP1, PREX1, OXGR1, NDRG1, ZNF668, HGS, MAFG, SLC38A9, MFN2, PAPSS1, MED7, CLCN4, REM1, XKR4, MYO9A, SH3PXD2A, DDX43, TAC3, PTGR3, RHOT1, NAV1, HOXB6, GTF2H5, EDC3, HSPA12B, GOPC, FADD, PCDHA3, PELI3, PLEKHF1, HIF3A, RNF220, WNT10B, PFDN6, PCDHA11, ATP11A, ARPP21, IFT81, SPAG5, PEG10, GTSE1, CLYBL, POU2AF1, BMP8A, ZDHHC5, HSD3B1, LPO, CSNK1D, MPP2, PCDHA7, N4BP2, TTC12, RRP12, MRPL54, UNC13A, DNAH2, VPS13D, NBR1, AFG2B, IRX2, ARHGEF7, WNT2, LIMCH1, CDKL3, JARID2, CHD4, GGH, FBLL1, ZYG11A, TBC1D16, HCN2, EHF, AR, ZBTB44, ENPP7, ZBTB40, SECTM1, RPTOR, IPO13, PRKCZ, DDX10, LYN, DST, ITGA2B, FAM110D, CELSR1, CDHR1, STXBP4, GJB4, FBXO22, TMEM132B, ACTN2, DIP2B, C1orf159, ZIC5, LYZL4, HLA-DOA, MKNK1, MRPL17, USP12, STARD10, TFRC, RASGRF1, KCNIP4, RORA, ARL8B, KIAA0319, HELT, SSH1, INTS3, MSH2, DIPK1B, SEMA7A, MAP1B, SYT1, SEMA4G, HIVEP3, ZFHX3, RTN3, OPTN, CCDC69, DHCR7, FOXD1, INSYN1, MRPL43, POLDIP2, NFIC, NTM, HK2, STXBP2, HCRT, CAPN15, ANKRD11, CYB5D2, MAPT, PEX10, SIRAL1, GOLGA3, PKN1, TEX2, TLR9, WDR46, ADAMTS3, PCDHA6, SHANK1, DOK5, KIN, DAAM2, PPHLN1, XKR6, WRAP73, CDCA7L, LMAN2L, HRH1, RBFOX3, SFRP1, KCNIP1, TAC4, VMA12, GDF2, EBF1, GPR132, MYO1B, TMEM150A, TMEM181, RXFP3, KCNG2, ZNF529, TBC1D17, IFIT1B, WFDC1, INSRR, WNT9A, OGFOD3, MACF1, JMJD1C, MICA, RUFY1, CYP2E1, ATF6B, LRTOMT, FLNB, KCNE4, MYH4, CIMIP2C, GATD3, KCNQ1, OPRL1, SHANK2, CDK14, HPCAL4, DISC1, SRPK1, SLC9A3, ESYT3, SNRPF, LRAT, CBFA2T3, RNF44, PCDHA12, ADARB2, RAB37, MR1, ZCCHC10, ARRDC2, SDHD, PCDHB6, DPF1, SLC25A4, SCHIP1, TMEM101, FSTL1, U2AF2, TRIM63, WNT11, UPK3A, TGIF1, CCDC66, SNX19, ADPRHL1, BPHL, PTPRS, HLX, CHLSN, KMT5B, EP400, INHBB, ADAM32, NAGK, CCNY, CDON, PPFIBP2, STK32C, AGO2, ATL3, NREP, FBXO2, P2RX3, LDLRAP1, ERGIC2, ARHGEF26, ABCC10, SORCS2, LOXL1, HS3ST3B1, ARHGEF4, NELFE, OSM, UBE2J1, QTGAL, ST7, GNA12, ADIRF, LRPAP1, GINS3, ADD2, GCC1, ITGA7, PAX7, FGF13, INKA1, GABBR1, NFKBIA, THADA, MAGI1, PCDHAC2, HCFC1, CATSPERG, SLC34A1, HARS1, TRIM35, NKD1, DYNLL1, SON, GNG11, CA14, UBIAD1, MYO15A, MRPL4, GREB1, PCDHA1, APAF1, UROS, MEX3A, CLEC16A, PARK7, LRIG1, UGT1A1, ARHGAP22, SKI, FMOD, PRRT1, PDLIM1, ACOT6, IP6K2, ETV6, DLGAP2, PRKN, PIEZO1, SS18L2, MSANTD4, TIMM8B, GATC, AKT1S1, BST1, KIRREL3, HOXC8, CYTH3, TMEM132C, GOT1L1, PDE11A, GTF3C5, TMEM273, NEURL2, SGTA, DNAJC10, UBL4B, C14orf132, TREX1, HIPK2, SKAP1, SYT8, ADAMTS2, NRXN3, AKT3, ITPRIP, PRICKLE4, MTRFR, ZBTB20, CNOT1, PDLIM4, TMEM147, MCC, NCOR2, MACROD1, PRDM16, GATA4, SPSB1, MECOM, FRMD4A, EEF1A1, PPP4R3C, OR10AG1, TMEM190, ROR2, DCUN1D3, OTX1, PCDHA2, RPUSD4, UGT1A7, SELENOO, DDX47, SYNJ2, DOCK9, HLA-DMA, PCDHA4, MDGA1, LIPE, EIF1AD, TENM4, PLEKHG7, RAB8B, CTSA, HDAC4, PFKP, TMEM255A, HGSNAT, APC2, ATP5F1C, TIMP2, AHRR, ZKSCAN5, KLHL1, KALRN, ZNF844, SLC25A31, TECTA, EPHA8, LMF1, THBS3, SASH1, RPS6KA2, CACNA1C, KCNH3, AFF1, EML6, ABCB9, CLIC5, BRD3OS, PRR16, GLRA1, IGFBP3, CLASP1, C6orf136, ZNFX1, R3HCC1, ZXDC, FOXF1, KDM2B, KCNT1, FBXO31, AHCYL1, NOLC1, LIG3, SLC26A6, MAST4, SUN3, CUX1, MTA1, WFIKKN2, RBM11, TGM3, LY6G5C, AK7, DRC4, OPCML, TNFAIP2, WDR27, NTRK1, ATP2C2, KRTAP4-5, RPL10L, CELSR2, RGMA, LDLRAD4, KANK2, NCOA5, AKT1, HARS2, SLC38A10, LAMTOR1, SMARCD1, CHRNB2, CHST4, CPNE9, MPPED1, ANKRD24, MAPK15, MTUS2, SLC18A2, SOCS7, ZNF367, ANKRD54, RASSF2, TSBP1, PIGQ, MTX1, MTUS1, ALX4, ATP6V1C2, CMTM6, RPL26, C2orf68, CCDC106, ABTB1, QPCT, MYOF, SPTBN1, SCARF1, FARP1, PCDHA5, PTPRN2, CREB3L2, CDH2, ISL2, DERA, AKAP19, RBM25, CDC73, DYSF, AJUBA, CTIF, SRCIN1, CPQ, CCNJ, FAM107B, PCDHAC1, FGF10, DENND2D, FBRSL1, ADCY6, WDR24, EPB41L2, UNKL, ATRIP, CWC15, CAMK1D, CLDN25, PFKM, RYR1, MINDY2, OOEP, DAB2IP, TMT1B, MYO1D, PCDHA13, UGT1A8, ZAP70, SLC6A12, UGT1A4, SLCO5A1, SFSWAP, MEIG1, VAV2, CD300LF, CHST5, IGDCC4, LEMD3, IRX6, ALDH5A1, TSG101, MTHFSD, AGTR2, HOXB3, GAK, BARD1, BCL11A, BID, RNF213, HLA-DQA2, COBL, RAP1GAP2, SAMD11, ACOXL, TAS2R38, B3GALT2, TBC1D9B, TRPV3, PCDHA9, TRPC6, TP73, LRRC27, TUBB1, WNT5B, ZNF311, XXYLT1, ZNF446, FDPS, PRPF31, IFI27L1, ANKS3, IKBIP, NSMCE1, MIPEP, PATE4, AGAP1, C6orf47, CCNK, IGFBP5, TOR3A, GRIK4, FARSB, ZNF577, SNED1, IRX1, BEAN1, ALKBH3, KRT33B, C1QL4, INTS11, CLCN3, CIMIP5, LTO1, AP2A2, CHEK2, TRIO, PRORP, UGT1A6, NACC2, MTO1, BRSK1, PCDHA8, FBXL16, ECE1, TSPAN32, MAMSTR, VARS1, PCGF3, ARRB1, TMEM45A, SULF2, ARHGEF25, GPR3, STIM2, CFAP77, TEAD1, MCF2L, PTGR1, CDK15, KCNN4, ARHGEF10L, BCL2L14, STARD8, FRS3, AURKC, RIPK3, PPT2, DAB1, BCO2, RUNX2, CTNND2, KISS1, UGT1A9, DIO2, PLCB3, CCDC83, NRSN2, KCNK18, GFRA1, LY9, ABHD16B, WASF2, FSTL4, ZAR1, FAM53B, FMR1NB, LAMA4, APEX2, EPCAM, TNS1, CRIM1, TLE1, INTS9, AGAP2, TSPAN12, HPSE2, CCN6, SRRM4, FBXL14, RTEL1, MSI2, STIL, MCPH1, PML, NELL1, CCDC13, SRSF12, UBE2QL1, TMEM258, TMEM62, RCAN1, PGLYRP2, HR, COLEC11, CHRM2, STAMBPL1, HIC1, MAN1C1, KDM4D, UGT1A3, RAMP1, CLIC6, ANKRD45, UGT1A5, HNRNPAB, GART, CCDC127, RIN3, TSPEAR, RNF185, TAMM41, TMEM187, DSP, FEN1

Column: 41598_2025_31651_MOESM1_ESM.xlsx-SM_5_Table_1-Unnamed_7
Genes (736): TRIM39, MLX, NPAS3, WRNIP1, CYFIP1, TTYH3, KIF1A, DDX52, IL36B, EPHB4, RWDD2A, MTG2, RPS18, ESR1, NGRN, DIP2C, CLIC4, THTPA, CKAP5, FBXO9, OR1G1, TRIM31, CYP17A1, ELOVL6, CAMKK1, CCL22, UBE2D3, IMMP2L, OLFM2, SLC25A3, GALNT9, FAM8A1, MRC2, H1-10, SNTG2, CBX3, SPSB4, PRG4, TMEM45A, SERPINE3, PPM1F, ZNF334, IQGAP2, VPS52, ATF5, SLC35E4, KCNK1, MEIS2, BCCIP, TOM1L1, B4GALNT1, SNTB1, ERBIN, PPP1R10, RASSF1, KRT9, SORCS2, GOLGA3, FBLN2, MYCBP, MORN5, SPON1, MRS2, UNC119B, DPYSL2, ADARB2, TOR4A, VWA1, CTBP2, NT5E, THRA, ARID3A, ECE1, CPXM2, ARHGEF10, TMEM181, SYT17, CCM2L, SLX9, SSR1, NME7, MTUS2, OCA2, CPZ, SLC25A40, IQSEC1, KIF26B, CALY, SCNN1B, BLK, PLXNB3, LTBP4, GTF3C1, BIN3, EVC, SLC28A1, RPTOR, YBX2, CCDC85C, SLC16A3, ARTN, VSTM2L, TBC1D10B, SH2B2, GNB3, PRG2, PF4, GATA3, ZNF148, FBXL8, TRIM8, HDGF, XKR6, STXBP4, POMT1, HEPHL1, IBTK, TRPC3, SALL3, SNX29, NEBL, ARPC1B, AGRN, MICALL2, LMF1, PKHD1, TNFRSF18, FOXC2, LOC728743, ADCK1, GGN, SDF4, ZSWIM8, MIMS1, PEMT, COXFA4, FGF13, DTYMK, CEBPG, BARHL1, USP33, TPMT, SLC9A1, TMEM196, HNRNPA2B1, CAPN10, HCN2, ADAT2, TEX101, RGR, OR11H4, IKZF1, DYRK1A, SLC44A3, HS3ST3B1, AGO2, STK25, SSU72, HOXB6, GCH1, WDR44, CALCA, TARBP1, CSNK2B, INPP5A, PRKAG2, CAMK2N2, RAB36, PDE5A, MOB3A, PDP2, LYPLA1, NCS1, FPR1, PENK, MZT2A, FCSK, PPP1R27, ARL2BP, NIPBL, ESPNL, FN3KRP, BSND, TULP2, ZNF317, ANTXRL, MARCHF1, PDZD4, APP, SRGAP3, RAF1, DLX4, SOX1, LMX1B, GUCA1B, GALNT10, LHPP, ZBTB25, CPLX1, SCAPER, FZR1, STK24, PDE6B, CHKA, KCNC2, ABCC10, NEU4, PRKCE, TECPR1, ABLIM3, SATB2, C12orf56, SHF, ATP5MG, H2AZ2, PLAC1, HOXB3, ZBTB1, RASA3, METTL21C, DCTN4, PTF1A, CDR2, MYO18A, PPME1, FICD, SLC2A11, SLC67A1, SLC6A3, MGAT5B, ZNF667, IL31RA, ASPM, MCMDC2, HTRA4, SRC, TAOK2, NFIC, NAGLU, RAD9A, B3GALT5, BHLHE23, RALGDS, ZNF575, CDCP2, ITGA8, SELENOW, GIMAP5, PGBD5, PTPRU, CRTC2, WNT2, MAST3, PCTP, C17orf100, CREB1, KCNS3, ZNF639, URAD, EYA4, PGAP2, PTPRN2, PEX3, TMED7-TICAM2, FTHL17, ABLIM2, RRP1, SPIDR, NUCB1, WSCD2, GPR149, STARD13, MTHFD1, ZSCAN23, NCR3LG1, BCR, SERTAD3, TSLIG3A, RNGTT, KLF1, GRIP2, C19orf25, EVI5L, TRIM26, PTPN14, CHST8, RABIF, COPG1, HDIP1, EXOC3L4, NRBP2, COL21A1, BCAT1, OR2H1, PPA1, ANKRD17, TRAPPC8, RGMB, CRBN, PLEKHA7, FAM222B, GLUL, SOX13, TMPRSS5, FARS2, KALRN, IGSF21, ZNF487, OR56A4, GRHPR, CITED4, NR4A1, COPS7B, ST3GAL3, HID1, STAB1, FOXO3B, ANAPC10, HOXC13, DUSP1, TLN2, SYPL1, ADGRA2, SLC25A29, SYT6, NOSIP, RBP1, SEPTIN11, NOS1, PRLHR, STOX1, PPP2R5E, GSE1, STARD10, CCNL2, PSMB5, ZFAT, CBX6, SLAMF1, TOP1, TP63, KLHL21, PLCXD2, CENPL, STIM2, HLA-DPB1, BRD8, RTP1, DTD1, ERICH1, FADS1, NFIL3, P4HTM, ATXN1, MAGI1, SYT15, TNS3, NPPC, SH2D3A, NCAPD2, CEP83, ASCL2, ITPRIP, BBX, KIF19, INPP4B, TTC19, THBS4, MAP2, ARID1B, SPECC1, ANO7, NADK, LMX1A, CNFN, CHRNA4, RGS6, IL4I1, DPP4, SCGB3A2, PAOX, HK1, PCGF3, NDUFA8, ATP13A1, ILDR2, WDR46, QRFPR, TP73, C2CD3, ALS2CL, NUP98, ASB13, CLCN7, GRHL2, SHROOM4, PIANP, SNX27, IZUMO4, APBB1, RANBP9, BAHCC1, SIN3A, F2RL2, C10orf95, ITPR1, MET, AHCY, TRIM27, DCLK2, UROS, ABHD14A, DPP6, SNX30, SLC36A1, FLCN, NBL1, ACAT1, SDHD, METTL18, PHC2, ZNF250, VWA2, PGBD2, PCDH17, SLC71A1, PRR15, OXNAD1, CCDC157, SLC26A1, HELZ2, RAB11FIP3, ST8SIA3, RABL6, CTBP1, TNIP2, BTBD9, CDH12, AMOTL2, ALKAL2, SGTA, RPL28, CASD1, KCNJ12, MTMR2, ATF4, NOTCH1, DBF4, SLC5A7, CACNA2D3, ASB4, C9orf72, PLEKHM3, NOTCH4, DSP, SLC46A1, JOSD1, DARS2, ZC3H4, POMZP3, PTPRCAP, S100A5, CLEC4C, LRRC1, TKTL1, ZIC3, MSMO1, RDM1, THAP4, CPLX2, ZBTB49, SARDH, PDCD6, EPPK1, EVL, PHTF1, ATXN2L, RAI1, SLC16A1, ORMDL1, GATA6, TNRC18, ZNF653, MARK4, KCNB1, CDC50A, ELOVL1, ALX4, ING1, CBLN1, MTARC1, CDKL3, PLXNA1, TIAM2, DDX51, LTB4R, TBX20, CACNA1C, MACO1, C1orf52, TEFM, CAMTA1, CARD11, HYAL3, ZC3H7A, BACH1, FHIT, PIK3R3, ARHGAP27, CACNA1H, POGK, CUL4B, SNED1, COL6A1, ARMCX5, TRIO, OBSCN, LHFPL2, KHDRBS1, BLZF1, GPRC5A, SAR1A, LY6K, CENPH, INSIG2, NHLH1, SPG21, ANO8, MTERF1, ANGPT2, HLCS, CSNK1D, CCDC27, MGAT5, SPOCK1, AMIGO2, FBXO21, BHLHE40, ZBTB7A, SCARB1, WRAP73, DEF8, GJB2, CAPN2, TLL2, OSBPL6, TBCA, LHX8, NUS1, LGALS3BP, WDR20, INSL3, LHX3, EPS15, FAM24B, OPRD1, LYRM4, STIM1, RBPJL, NFE2L1, EPOP, QTGAL, ZBTB3, HERC6, ZFP30, EFR3B, CMSS1, KIF20A, MCPH1, ISY1, CACNG1, DPH3, COX8A, KLHL12, ABAT, PKLR, PEX26, DPEP2, TMEM131, ARAF, PRRC2C, ME3, CIROZ, ECE2, RIN1, DAGLB, MACROD2, KDM1B, IPO4, DLX6, MTR, MTSS2, TMED7, IP6K1, DRC2, ZNF480, RGS12, RNMT, PCDH20, RFTN1, SUSD4, KCNK5, TAL2, SPMIP5, FLI1, GALNT18, DNAJC21, SPTBN2, DOCK3, ADGRB3, COX11, TNIK, ARLN, KNSTRN, ZNF570, OTUD4, POLE, CTSH, HIVEP3, TBX15, C1orf21, ZNF652, PTDSS1, ABCE1, ANKRD28, TRPC4, ZIC4, CTU1, DSTYK, SQOR, PARN, PCDH10, LPL, APBB2, IQCE, FLII, ATP11A, MED31, BCL11B, CPVL, PDE4DIP, DDAH2, RIT1, MATN4, ACRBP, CHP2, TMEM163, PTGER4, SRGAP1, PITRM1, FKBP5, MUTYH, GRIN2D, ZNF526, MAEA, NTN1, INTS14, SNW1, TMEM192, EFCAB13, MPPE1, ZMAT4, MAML3, IDUA, EVPL, SPOCK3, CHCHD5, GATAD2B, SLC5A1, ARHGAP6, R3HDM4, PGM3, ACTN4, DERA, FNIP2, HPS3, TMEM132A, MYO1E, PGLS, TRAPPC12, WDFY4, TIMM8B, PAAF1, GPSM3, FIRRM, RIGI, SH3RF1, SYT7, CDH23, TBC1D25, ZNF517, SF3A1, CASC3, NEU2, PROCA1, PRDM16, NXPH4, JARID2, ADAMTS10, SSH2, ECHDC2, PPFIBP2, UNC5B, ELOVL4, NEMF, NOC4L, AP4E1, CPT2, MYOM2, UGDH, NAV2, SCT, HOXB7, BRSK2, TRRAP, CNGA4, KCNK18, GPANK1, LMTK1, LRRC43, NUP62, KMT2A, GRID2IP, AGAP1, ITIH5, PTPRA, GAREM2, KLC1, VTI1A, TENT4A, NETO1, KIF5B, PARD3, QDPR, MACROD1, NTM

Column: 41598_2025_31651_MOESM1_ESM.xlsx-SM_5_Table_1-Unnamed_8
Genes (727): RPS11, PTCH2, SMIM43, CD82, CTDP1, PNPLA7, SMYD2, GNA12, ATP2B2, BLCAP, GTF2A1L, HSD17B1, LTBP1, TBCD, ZBTB46, POU6F2, FHL2, TFF2, PCDHA2, NAALADL2, VARS2, TEX29, KLHL27, SDCCAG8, ZBTB9, ALDH3A1, FAM9A, ZNF644, RETREG3, TBX15, UPF2, ABCG8, PRDM16, RTP5, KDM1A, MNDA, RUNX3, PITPNM3, INF2, STK32C, ANXA13, TMED1, PTPN14, FRZB, GTF3C1, PFN4, CARD11, CHRAC1, CFAP92, PNCK, RPL3, CCDC88A, EEF1AKMT3, VRK1, C10orf90, PDIA4, CETN1, DHX30, NKX2-1, FYCO1, PRKN, SLC7A9, SH3TC2, HMBS, LDB3, TAF6, CAMTA1, UBE2A, TGFBR2, KNDC1, RUVBL1, CHIA, HARS2, RBP2, TNFRSF19, VGLL4, EVX1, ATXN2, TRAF3, NFIX, HMHB1, GRB2, NRG3, RASAL2, TECR, FDXR, MTHFSD, RBP3, GSTO2, KCNQ1, CCK, ELK3, HOXB2, KDSR, BST2, CAMKK1, IQSEC3, PFKFB3, ITPKB, RNF39, OTULINL, CNPY4, AFDN, CNOT6L, SSU72, TGFA, GRID2IP, HSPH1, DNAH7, AKAP5, MAST4, COL27A1, DCTPP1, ROCK1, ADAT2, FAM120C, PAQR9, SP6, HNRNPH3, SART3, UHMK1, DAXX, LRMDA, ZC3H3, EHD4, WDR1, BRINP2, CASKIN1, NEMF, MICAL3, FBXL7, MKKS, RADIL, ZNF365, PCDHB14, ZNF623, BRSK1, HUWE1, SERTAD1, THAP12, MTSS2, UPF3A, CYSTM1, PLEKHA2, DCN, COBL, PCNX2, FLRT2, RCAN1, CBR4, TDRD7, SREK1IP1, TSPEAR, SLIT2, UBE3A, TAPBPL, CACNA2D3, FAM120A, NKAIN3, RSAD1, CPNE7, GPANK1, PSKH2, WNT7B, NPAS2, GRM8, CRACD, SGK2, SAMD4A, BIRC7, CHST8, TTBK2, NCBP2, TMEM8B, RSPO1, CX3CR1, ASNS, WDR81, GAREM2, KMT5B, GRIN2A, RASA3, OR52J3, TNFRSF1A, SDK1, TTC33, CEACAM18, PEX3, ADAMTSL4, SUMO4, GOLGA7B, C6orf136, ATP8B2, GRB10, UGP2, SHANK3, UST, XKRX, CEP72, NELFA, TTYH3, NFE2L3, MAD1L1, INKA2, SYNDIG1, KDM2B, LEF1, STMN3, CCDC167, SLC1A7, INTS9, TSPO2, TENM4, CSMD2, ITGAX, MISO1, AFG2B, PRPH2, TMEM229B, MYOF, JARID2, NYAP1, NCKAP1, P4HTM, SIX6, CDK4, WNT9B, LMO2, RERE, MAP2K5, POGK, HIPK3, SLC6A17, CCT8, IGF1R, TUBGCP5, NRROS, CACNA2D1, LRRC27, TNFRSF18, HEY1, SLX4IP, MTCL3, MRGPRF, STX8, NDUFAB1, CCDC83, RBM23, FLI1, ENPP6, CPSF3, CSNK1D, GAL3ST2, HIF1AN, PELI3, PCCA, HMGA2, ASB3, ERLEC1, SCARA5, TTYH1, CACNA1E, CDCA3, PDZD4, GFI1, NFE2L2, TMEM98, OSBPL6, GJA4, GNG7, IRF2, DYNLT2, FOS, FOXK1, SLC25A12, DLGAP2, LRP2, HLF, CLEC16A, DNAAF5, LEAP2, PXDN, CSNK2B, HAMP, ESRRA, TNP1, MGMT, SAG, SLC66A3, KCNK15, BAG6, PDE4D, NUDT8, FASTKD4, KRTAP24-1, CAMKV, DLK2, NOA1, DMC1, HARS1, KCNIP2, NAGA, TRIM39, TTLL7, BCL11B, BOP1, SLC10A7, OR13A1, MTMR6, TOR3A, SS18L1, CD84, LTAP1, CAPN2, SERPINB6, DCAF7, MED24, IL17A, NRBP2, JAM2, NAGS, PPARD, SERPINE2, EHMT1, TCN2, ISL2, GNAT1, FLNB, EPB41L5, NRXN1, SLC6A5, FFAR1, ZBTB22, ANO1, SENP3, SLC2A6, XKR7, FMNL1, TMEM131, NKX6-1, IGDCC3, PSMG3, XBP1, UBAP2L, PPP1R9A, CMYA5, INPP4A, PROKR2, HDAC4, ZYG11B, PMEPA1, ZNF512B, MYH11, AIF1, SLC43A2, MMRN2, ALDH8A1, DENND1A, CUL1, ARHGEF4, MRPL20, USP5, WDFY3, RPS19BP1, ARL5B, ABCG5, PORCN, GLI3, DOCK5, VCPIP1, RHPN1, SDC2, IL2RB, PLEKHO2, CHMP4B, TUBA4A, SENP5, INKA1, GCNT3, RECQL5, SH3GL2, SLIT3, ERLIN2, ATE1, SCARA3, COL4A1, TNFSF12-TNFSF13, TMC5, FGF13, ST3GAL1, SLC6A1, GUCA1A, ADAMTS9, MFHAS1, LPA, PARD3B, PGRMC2, NOP53, PPCDC, KIF1A, LGALS9, SETD1B, ZFPM1, POLR1G, TMEM266, ARSB, TXNL4B, MRPL33, ZNF747, C5AR2, MFNG, PDE1B, NUP153, NUFIP1, YME1L1, CWC27, UPK3A, PRKCZ, SRRM3, CCNY, LDB1, C1R, SLC10A4, NSG1, USP24, SEPTIN9, GPATCH2L, FAM20C, SNTG2, DHX38, EPHX1, ASB8, PRR5, AR, GPR27, CSNK1E, TPD52L1, MAML2, PBX1, LUZP2, ALPP, BIRC5, CLDN12, GNG12, CDR2L, TCHH, CBX2, ATP2C1, TRIM72, FOLR1, SVEP1, CNR1, PPP1CA, POLE, PAPOLB, VGF, PLGRKT, CEP192, SEC16A, PRDM14, DHCR7, ING1, RGS6, EEF1AKMT2, AGAP1, H2AZ1, HOXD9, ZIM2, SLC9B1, ANKRD46, SLC16A14, PTPRN2, VPS26C, PCDHA3, RBP7, OSBPL5, ARHGEF28, TFDP1, OCIAD2, SURF6, DNAJC19, RIPOR2, NALF1, CCND3, ADARB2, PPT1, PRRC2A, RORB, DIDO1, STN1, TRPV4, FBXO42, PSMG4, ENTPD6, ITGB1BP1, COL13A1, SLC7A10, REEP1, RIMBP2, BRMS1, NFIA, RPL28, PDE7A, ZNF764, FSCN3, TAPBP, CRYBG2, TESC, ZNF516, DSCAML1, MAPK14, C1orf174, TRIM38, COL19A1, NDUFS8, CHODL, STX1A, MYT1L, INPP5B, RTL1, FBLN2, CSPG5, ZNF710, CCNI, MAPRE1, HYAL2, TRIM56, SPAST, SYMPK, C1QTNF3, RUNX1, MAP4K3, CPAP, SMAD3, TMEM120A, C11orf87, INHBB, RIN1, STPG4, CABS1, CCDC57, METTL1, KIF26B, TRPC4, MBD2, NTM, TRRAP, GNPDA1, LENG8, CXCR6, BUD13, SCNN1A, WDSUB1, STARD13, CTTNBP2, CTNS, PRR5-ARHGAP8, RNPC3, TMEM106C, TAP2, STAP2, PTPRF, IGSF3, EDEM1, SLC25A47, ZNF540, PTDSS2, SECTM1, NOTCH4, GNG8, TMSB15B, HMG20A, TNFSF13, CLSTN1, NARF, NLGN3, MTRF1L, DDX10, COL23A1, RFLNA, SPPL3, QPCT, PAK4, OTUD3, KRTAP10-7, TUBG1, PRMT3, DPH7, FBXO33, GNAS, CLYBL, MORN1, CADPS2, MX2, RFTN1, RPTOR, SPIDR, CDH23, SLC37A1, IDE, SMAD4, SRPX2, GAK, MAPK9, VPS25, PCDHA1, LPGAT1, ZNF709, WDR27, ITPRIP, NLRP2, CLMN, EIF4E1B, ZNF20, ZMYND19, CD80, SCAP, DEDD, ZNF564, RPP30, GLI2, RHEB, SLC51B, ZBTB7C, RCAN3, PCIF1, PPP1R13L, ADAM29, ROBO4, TEK, LMTK1, EIF4E3, IQSEC1, EBF3, ZFP36L1, PILRA, CLBA1, RASGRF1, MGRN1, POM121L2, FBXL18, COG3, TSPAN17, UVSSA, MASTL, SV2B, CACNG4, TDRD3, TPM4, GABRA5, RELB, TAB2, CFDP1, GGT7, B3GAT1, TMEM150A, BSND, MSRA, PRMT1, PYY, DIP2C, ACTR2, SNCG, CFAP300, LHX4, OR1N1, AGRN, ATR, TMOD1, KCNAB2, PLAAT1, COL4A2, MXRA5, RFX5, ADAM2, SH3RF3, RBFOX3, GPALPP1, TNXB, RNF222, PTPN7, ORC2, TMEM259, ERMARD, CA6, ISCU, UBP1, TOP1, LRRC14B, DOCK10, RBM3, ADM5, CDC7, ALDOA, CITED2, PIK3CD, HLA-G, STON1-GTF2A1L, CSNK1G3, PCDHA4, DDX20, CALM1, HSPB7, TNFAIP8, POLR2B, RDH14, KCNMA1, PKIB, MMADHC, LRTM1, IFT80, OSM, DTX1, TNRC6B, SMC4, GNB3, ESPN, GPR63, THEMIS, TBX3, SZT2, ZNF304, NT5C, NEFM, ADAMTS2, C9orf152, MLC1

Column: 41598_2025_31651_MOESM1_ESM.xlsx-SM_5_Table_1-Unnamed_9
Genes (708): ITSN2, PTBP3, RPS6KA2, ASH1L, COL24A1, ERN1, TOP1MT, HEATR9, RASSF8, MBOAT7, FHL2, PQBP1, PCDHB16, POLR2A, SPIDR, NEB, SF3B6, MAD1L1, SMOC2, VNN1, GSE1, SAMD4B, HIVEP3, TIFAB, HDAC4, TLE1, CEP97, ZC3H12D, TEAD1, ARHGAP20, KHSRP, GPT2, TMEM143, TSEN2, ZNF713, SGSM1, RAPGEF4, AMOTL2, WDR46, ZBED3, HPSE2, ADGRA1, MRPL37, TMEM87A, RSRC2, ZBTB2, PROM2, RHOT1, KCTD2, PER3, TBCD, BEST2, ZNF146, CD3D, NOL10, MTBP, COX19, INPP4B, TRNT1, ABCG1, CCSER1, LEMD2, SYCE2, CCDC138, FAM169A, RARRES1, ZNF536, ETNPPL, UBE4B, TAOK3, VMA22, TRIM26, LMO2, SRPK2, NPW, SLC38A11, FNDC3B, CACNG6, RAB17, RNFT2, BRD2, GLYCTK, CCT7, CEND1, MADD, RPTOR, SOX17, ZNF311, CACNA1D, DNAJC27, WNT2, PRMT5, CEP112, FRY, ARL15, SRCIN1, KCNK16, LNPK, LYZL2, GDF6, KCNA10, NEK2, GPR162, RALB, CRTC1, CD3G, RPS27A, RNF150, ARHGEF10, SLC1A4, SLC41A1, PPP1R26, MBOAT2, GPANK1, UVSSA, AKT3, BPIFB3, CKS2, CAMKK1, TMEM151B, PORCN, TNF, AXIN2, PLEKHG4B, TBCB, USP29, MRPL13, KLHL3, ROBO3, POU2AF1, DNAJC21, CRYGC, RASL10A, UNC13A, SPSB1, STIM1, DGLUCY, ZNF426, LRPAP1, CHKB, FRMPD4, KLF16, RND3, PPM1E, SLC2A5, ST14, FAM53B, AGPAT1, ZBTB42, C4orf50, TNNT3, DHCR24, C12orf56, RNASEH2A, NFAT5, SNRPD3, STK32A, USH2A, SLC60A1, NECTIN1, TLR9, ABHD8, NFATC1, ADRB2, PRUNE2, HOXB3, CASZ1, PDE6D, ATAD3C, RBPJ, UNKL, CYLD, RGS22, EVPL, FOXK1, RNF168, BLOC1S6, CTBS, MEST, AKT1S1, GLIS3, ATP13A5, SLC22A2, RAB40B, PKNOX2, POLR3D, HERC3, NQO1, GPM6B, EFNB2, UGT2A1, TMEM35A, BCAT2, ZNFX1, CPSF6, DNER, AARS1, CACNA1B, MPRIP, POMGNT1, PRR35, VIM, RALGAPB, KCTD4, ARHGAP26, PXDN, TUBGCP2, LTAP1, GMPR, NPR1, DAB2IP, RBCK1, NLRP6, SEC11A, KDM4A, ICE1, PITPNM1, RGS12, SERINC2, VWA5B2, NECAP2, C22orf23, ALDH1A3, SCYL1, CARD8, SURF4, DENND2B, CALHM4, ALDH8A1, LRRC15, AGR2, NRXN2, OR2H1, HPGDS, CLHC1, HAUS8, RPH3AL, EMC8, TBC1D17, TESK2, ZNF425, KDR, ANXA3, BBOX1, GRAMD2A, PRRT1, BMP8A, MROH6, SDK2, AGAP1, EP400, SLC7A14, PROM1, ACVR2A, NAXD, FIS1, COL23A1, FAM184B, DHX30, ARMC2, FAM111A, EDRF1, HIP1, ESRP1, ITPA, RBM4, ZNF71, AHI1, CADM1, GPR148, TOM1L2, KCNIP1, KNDC1, ZFP14, GABBR1, NRTN, YPEL1, FAM110B, ZNF114, SEZ6, NPHP4, GRB10, KCNAB1, DCP2, LAGE3, VPS4A, TAGLN, LRRCC1, LYPD5, ETV3L, EXPH5, ADAM33, CASD1, KCNK13, G6PD, CARMIL2, CAMTA1, ZFPM1, ADCY9, MYB, CUX1, HOXB5, VWC2, TRPM4, SOD1, GIPC1, LRRC43, ERAP1, TMPRSS2, PRRX2, ARHGEF7, NTMT2, SASH1, ZIC4, ACOX3, TMEM154, NKG7, ADORA1, HID1, SNX19, RPL36AL, ESRRG, MMP20, CRK, HS6ST3, EIPR1, SLC49A3, ADARB2, MOV10, CDH8, CDH11, FIBCD1, MEIS2, PRADC1, MAL2, DIPK2A, TMEM268, MFSD1, BICDL1, AQP8, IMP4, SH3TC2, RANBP3, SLC1A5, HS3ST2, THAP11, LARP4B, WDR1, MKRN1, CAMSAP1, MXI1, ZBTB8B, C11orf91, TPO, FREY1, MCC, SCAI, CBFA2T3, KLF6, FOXK2, GALNT9, TASOR, NINJ2, IRX1, PSPC1, EYA3, SNCG, HOPX, PLCD3, ERBIN, COMMD8, ACTA1, OS9, DHRS11, SORT1, EPHB2, SLC45A1, FAM43B, TBC1D14, AEN, DPPA2, PARP3, THAP4, MYO10, PTPRN2, GALNT10, CDR2L, ATP10A, ANKS1B, MCOLN2, ACTL8, IKBKG, NCOA4, GTF2F2, WDR97, NTN1, GPATCH4, RPS23, KRT18, IL21R, CACNA1H, FRS2, POLE, TCF21, NDUFC1, GFPT2, MCCC1, PARVB, OCLN, C3orf52, GIMAP1, SDR16C5, ACYP1, ETHE1, INTS3, RAB27A, TPRG1L, UBA6, APCDD1L, C6orf15, RBM42, MARK1, GRIK2, CNTN5, AGAP2, NR2F1, PDZD2, ITGA5, RHEB, OTUB1, PFKFB3, SLC5A5, UBAP2L, STYX, CUX2, EDC3, CTDP1, TMEM175, CREB3, SYNGR4, PPP4R3C, GHR, RALGDS, ZNF398, ACER3, HADHA, NXN, TMEM132E, OSBPL10, CAVIN2, CD34, SFRP1, TRIM27, PFKP, NPM3, HLTF, USP21, GNG4, QRFPR, ALPK3, OR51M1, SPTBN2, SF3A1, NEDD9, TFE3, CALR3, BTBD19, HOXB1, VAX2, FBLN5, SLC44A4, POLR2F, CERK, TIMM17B, COL27A1, RBPMS, AP1S2, PFDN6, CAMK1G, CALM3, FAAP20, LRRFIP1, PRR23C, HS6ST2, PAIP1, POU6F2, TIMP3, DHX33, ADCK2, TULP4, PIK3CB, ZNF2, RERE, CBS, FGF18, SNURF, NARF, WDR19, HJURP, TJP3, COL9A2, CHRM2, KNTC1, GMEB2, C1orf87, CREB5, TNS3, SAMD12, FAM228A, KCNQ3, LHFPL4, PNKD, OPCML, VIPR2, ADARB1, FAF1, GRIN2B, ZDHHC14, ELF4, CD81, ATG4D, KCNMB1, PTPRJ, CHCHD2, MYO9B, STARD8, MAU2, MAGIX, BRCA1, GNAS, CHTOP, LPCAT2, LMF1, PLA2G15, USP3, RDH8, PTK6, RANGAP1, BLNK, SNRPN, FANCI, PRPS1L1, TPGS1, PLEKHA6, HADHB, STARD9, RHBDD2, CEP20, SDK1, ATP11A, AQP2, SYN3, CHUK, GFRA1, ZNF486, TIPE3, RRP9, RBBP5, GANAB, AGO2, PRDM16, AGRN, KCNC1, CRIM1, CPT1A, AKIP1, ZC3H6, PACS2, KCNMA1, GUCD1, LIN28B, DNAJC5B, SPAG9, SHROOM3, PTPRE, CCNY, DPYS, KDELR1, GNA12, GLRA3, ZNF423, CD6, LSP1, CABLES1, EIF3J, PDE8A, LCLAT1, PRKAR1B, ZBTB41, MGAT2, LSM1, H1-8, GABRB3, FGF13, TMBIM1, TENT4A, NANP, CCDC40, TRIO, HRH1, PDZD9, NID1, SLC39A2, MRO, SLC9A7, S100A13, TRAPPC12, ZNF304, DUSP21, KATNAL2, HMCN1, TRAPPC3L, PLEC, SMTN, NBEA, LARP1, ENPP7, MCPH1, KRT7, GJB3, CD248, EEIG2, APC2, FAM107B, PPP1R13B, CCDC13, OR5AS1, IRS4, XRCC2, FARSB, ZNF546, MTMR2, OVOL1, ATP6V1H, TSPAN9, TGFB1I1, MSI2, SLC5A7, PSMB8, PTP4A2, AGPAT5, PDZRN4, WDR24, PDE5A, TBC1D16, NPC1L1, NHERF1, SLC29A4, AMFR, EPAS1, GALNT17, KIF1A, NOP56, SHFL, GPX6, ST3GAL1, MAT2A, CA3, FLOT1, CENPT, TENT5B, SPOCD1, TNNT1, TLN1, SERPINA4, DDX43, IGSF22, ADGRD1, FHL3, KPNA5, AMPD3, FBLN2, RAC1, XIAP, DKK4, KCNIP4, TAP1, SPTBN1, MAP3K20, ARSD, C19orf44, JRK, MSH5, PIK3C2B, CFAP20, LZTFL1, AP3B2, CYGB, POLD3, KDM2B, MMRN2, MATR3, NAPEPLD, ID2, CHLSN, DMAP1, CNGA3, ALLC, GABRB2, NOPCHAP1, ASIP, SPTBN4, STK11, TNRC6A, PPIF, ZFYVE28, BCOR, CACNA1E
